Paper: PMC7057454
Source: Rummagene, which extracts columns of genes from supplementary tables. Genes are given as human symbols even where the study used another organism, and not in the table's order.

Column: 13569_2020_Article_126.nxml--Unnamed_0
Caption: acid metabolism, namely stearoyl-CoA desaturase 1 (SCD1), fatty acid synthase (FASN), glucose transporter 4 (SLC**2**)  Sensitivity and specificity values derived from the ROC curveALT/WDLPS (N)GLUT4LIPEATGLPLIN1SCD1
Genes (5): LIPE, PLIN1, PNPLA2, SCD, SLC2A4
